Paper: PMC13753770
Source: Rummagene, which extracts columns of genes from supplementary tables. Genes are given as human symbols even where the study used another organism, and not in the table's order.

Column: Data_Sheet_1.CSV--Facility
Genes (5): DCX, MASTL, THPO, TOR1A, TOR1B
